Paper: PMC10277835
Gene lists read by software from the paper's tables and supplementary files (Rummagene). Names were converted to human gene symbols, whatever the organism studied; row order is not kept.

Column: mmc1.pdf-0-Transcription_factor; mmc2.xlsx-Sheet1-Unnamed_1; mmc4.pdf-120-Transcription_factor
Genes (11): BRCA1, E2F1, FOXM1, HCFC1, HSF1, MYBL2, NELFE, RAD21, SETDB1, SMARCA4, TRIM28

Column: mmc1.pdf-2-MT-CO1; mmc4.pdf-122-MT-CO1
Genes (9): CCND1, FBXW11, FZD1, GAPDH, HES1, JAG1, LFNG, NOTCH3, PPARD
